Source: Rummagene, which extracts columns of genes from supplementary tables. Genes are given as human symbols even where the study used another organism, and not in the table's order.

Genes (7): COL1A1, COL5A2, COL6A3, GAPDH, KRT13, KRT4, MUC5AC
Column: 10792_2022_2418_MOESM2_ESM.docx-0-Gene
Caption: Supplementary file2 (DOCX 13 KB)

Paper: PMC9902434
